Paper: PMC5634881 (part 2 of 7)
Gene lists read by software from the paper's tables and supplementary files (Rummagene). Names were converted to human gene symbols, whatever the organism studied; row order is not kept.

Column: 13059_2017_1321_MOESM3_ESM.xlsx-Skipped_Exon-Table_S2B_1_List_of_transcripts_having_Skipped_exon_alternative_splicing_events_in_Nt-ERβ_cells
Caption: (Additional file 1: Table S1a, b). Data from these two datasets were compared and 10,**3**  Alternative splicing events in Nt-ERβ cells. (XLSX 706 kb)
Genes (1822): AAMDC, ABCA10, ABCA2, ABCA7, ABCB4, ABCB8, ABCC11, ABCD4, ABHD18, ABHD3, ABHD6, ACAD10, ACAD8, ACADM, ACHE, ACIN1, ACKR2, ACLY, ACO1, ACOT11, ACOT9, ACOX1, ACOXL, ACSL3, ACTR3B, ACVR1B, ADAM10, ADAM15, ADAM22, ADAM32, ADAMTS17, ADAMTS19, ADAP2, ADARB1, ADCY6, ADD3, ADGRE5, ADGRF3, ADGRG1, ADGRG6, ADGRL3, ADGRV1, ADHFE1, ADIRF, AFF3, AFMID, AFTPH, AGAP3, AGBL5, AGR2, AHI1, AK2, AKAP13, AKIP1, AKR1E2, AKT1, ALAS1, ALDH5A1, ALG13, ALG2, ALKBH3, ALKBH6, ALOX15, AMOTL1, AMOTL2, AMPD2, AMPD3, AMPH, AMZ1, ANAPC11, ANK1, ANK2, ANKAR, ANKMY1, ANKRD11, ANKRD12, ANKRD13D, ANKRD16, ANKRD18A, ANKRD31, ANKRD35, ANKRD36, ANKRD36B, ANKRD9, ANO6, ANXA11, ANXA2, AOX1, AP1G1, AP3B2, AP3M2, AP3S1, AP3S2, APBA1, APBB2, APBB3, APEH, APLP1, APTX, AQP11, ARAP2, ARFGAP1, ARFIP2, ARHGAP17, ARHGAP26, ARHGAP44, ARHGEF10L, ARL1, ARL13B, ARL4A, ARMC10, ARMC8, ARMH1, ARNT, ARPC1B, ARPC2, ARRB2, ARSH, ARVCF, ASAP1, ASB1, ASIC1, ASL, ASXL1, ATAD3B, ATAT1, ATF3, ATF7IP2, ATG10, ATG13, ATG16L2, ATG5, ATG7, ATG9A, ATL2, ATL3, ATP11A, ATP11B, ATP13A3, ATP2C1, ATP5MK, ATP6V1B1, ATP8A1, ATXN1, ATXN3, ATXN7L1, AUH, AURKA, AUTS2, AXIN1, AZIN2, B3GALNT2, B4GALT3, BABAM2, BAG6, BANF1, BANP, BBOF1, BBS9, BCAR1, BCAS3, BCL2L11, BCL2L13, BCS1L, BDH1, BDH2, BFSP1, BICRAL, BID, BIN1, BLOC1S6, BMAL1, BMF, BMP2K, BMP7, BOC, BOD1L1, BORA, BPHL, BRAF, BRME1, BROX, BRSK2, BRWD1, BSPRY, BTBD9, BTN2A1, BTRC, C10orf143, C11orf65, C14orf39, C14orf93, C16orf46, C1QTNF6, C1orf105, C1orf159, C1orf21, C1orf216, C2CD5, C2orf42, C2orf76, C2orf92, C4orf36, C5, C5orf24, C5orf34, C6orf52, C9orf85, CA13, CA5B, CACNA1C, CACNA1D, CACNA1H, CACNA2D4, CACNB2, CACNB3, CADM1, CAMKK2, CANT1, CAP2, CAPN7, CAPN9, CAPRIN2, CAPS2, CARD8, CARF, CASP7, CASP8, CAST, CATSPER1, CATSPERB, CATSPERE, CBFA2T3, CBLB, CCDC12, CCDC14, CCDC148, CCDC150, CCDC157, CCDC158, CCDC159, CCDC171, CCDC18, CCDC180, CCDC183, CCDC186, CCDC191, CCDC192, CCDC3, CCDC30, CCDC32, CCDC50, CCDC57, CCDC81, CCDC83, CCDC88C, CCDC91, CCDC92, CCHCR1, CCNJL, CCNL1, CCNP, CCP110, CCT6B, CD151, CD47, CD99L2, CDC14B, CDC25B, CDC25C, CDC42BPB, CDC42EP1, CDC42SE2, CDCA7L, CDK10, CDK16, CDK5RAP1, CDK7, CDPF1, CDRT4, CELF1, CELF6, CENATAC, CENPE, CENPK, CENPS, CENPV, CEP135, CEP164, CEP170, CEP192, CEP250, CEP290, CEP41, CEP44, CEP57L1, CEP63, CEP83, CEP95, CEP97, CERKL, CES4A, CETN3, CFAP20DC, CFAP410, CFAP43, CFAP44, CFAP69, CFAP77, CGREF1, CHCHD6, CHCHD7, CHD1L, CHD6, CHEK2, CHFR, CIB3, CIP2A, CKB, CLASP1, CLASP2, CLDN15, CLEC2D, CLHC1, CLK1, CLK2, CLN3, CNEP1R1, CNOT2, CNOT8, CNTRL, COA1, COASY, COBL, COBLL1, COG6, COL11A2, COL6A3, COMMD4, COPS3, COPZ2, COQ3, CORO7-PAM16, CPNE1, CPT1C, CRADD, CRAT, CRCP, CRELD1, CREM, CRPPA, CRTC1, CRTC2, CS, CSAD, CSGALNACT1, CSNK2A1, CSPP1, CSTPP1, CTBP2, CTC1, CTDP1, CTNND1, CTSB, CUTC, CXXC5, CYB561D1, CYBC1, CYP4B1, CYRIB, CYTH1, D2HGDH, DAG1, DAGLB, DBF4, DBI, DCAF8, DCTD, DCTN1, DCUN1D2, DDHD2, DDIAS, DDR1, DDX43, DDX50, DECR1, DECR2, DELE1, DENND10, DENND1A, DENND1B, DENND2D, DENND3, DENND6B, DEPDC4, DERL1, DGLUCY, DGUOK, DHRS4L2, DHRSX, DIAPH3, DIO1, DIP2A, DIPK2A, DISP1, DMAC2, DMKN, DMPK, DMRT2, DMTF1, DMTN, DMWD, DNAH1, DNAH11, DNAH14, DNAH6, DNAH7, DNAI3, DNAJB14, DNAJB5, DNAJB6, DNAJC10, DNAJC22, DNAJC24, DNAJC4, DNAL1, DNM1, DOCK1, DOCK6, DONSON, DOP1A, DPCD, DPH3, DPH7, DPP8, DRAM1, DRC10, DRC12, DRC8, DROSHA, DSN1, DSTYK, DTX2, DTX3, DUS2, DUS4L, DYRK1A, DYRK1B, DYRK2, DZANK1, E2F6, ECHDC2, ECPAS, EDEM2, EDIL3, EEF1AKMT1, EEF1D, EFCAB13, EFCAB6, EFHB, EGF, EGLN3, EHHADH, EIF2B3, EIF2B5, EIF2D, EIF3M, EIF4G1, EIF4G3, EIPR1, ELF4, ELMO2, ELMOD3, ELOC, ELOVL5, ELOVL7, ELP2, EML3, EMSY, ENC1, ENDOV, ENSA, ENTPD6, ENTR1, EPB41, EPB41L1, EPB41L2, EPB41L5, EPHA10, EPN1, EPN3, EPS15L1, EPS8L2, ERAP1, ERBIN, ERCC6L, ERI2, ESRP1, ETFA, ETFBKMT, ETV6, EVA1C, EXD3, EXO5, EXOC1, EXOC2, EXOC7, EXOG, EXOSC2, EXT2, EYA3, EZH2, FAAH2, FAAP100, FAAP20, FAF2, FAHD1, FAHD2A, FAHD2B, FAM107B, FAM110B, FAM114A1, FAM120C, FAM13A, FAM13B, FAM149A, FAM151B, FAM161A, FAM169A, FAM177A1, FAM184A, FAM185A, FAM193B, FAM227B, FAM228B, FAM234A, FAM47E, FAM76A, FANCD2OS, FANCI, FANCM, FANK1, FASTKD1, FBXL13, FBXL4, FBXL5, FBXO10, FBXO22, FBXO41, FBXO44, FBXW11, FGFR1, FGFR4, FHIP2B, FHL2, FILIP1L, FIP1L1, FKBP7, FLACC1, FLAD1, FLOT1, FLVCR1, FLVCR2, FMNL3, FNBP1, FOXJ3, FOXM1, FOXN2, FOXP2, FOXRED1, FRAS1, FRMD5, FRYL, FSD1L, FSIP2, FTCD, FUT8, FZD3, G3BP2, GAB1, GABPB2, GALK2, GALNT11, GARNL3, GATAD2A, GCDH, GCH1, GCNT1, GEMIN7, GFM2, GFPT2, GGA1, GHR, GIGYF2, GINS1, GINS3, GIPC1, GIPR, GIT2, GK, GLB1, GLB1L, GLB1L2, GLDN, GLIPR1L2, GLS, GLT8D1, GLTPD2, GLYCTK, GMPPB, GNAS, GNB1, GNPDA1, GOLGA4, GOLGA8A, GOLGA8N, GOLIM4, GOLPH3L, GORAB, GORASP1, GPAT4, GPATCH2L, GPBP1L1, GPC2, GPCPD1, GPER1, GPR137, GPR155, GPR157, GPR19, GPRASP3, GPRC5C, GRAMD1C, GRB10, GRHL1, GRIP1, GRIPAP1, GSE1, GSN, GTF2H1, GTF2H2C, GTF3C2, GTPBP10, GTPBP8, GTSE1, GUCD1, GUK1, GXYLT1, GYG2, H2BC11, HACL1, HAGH, HBP1, HDAC10, HDAC2, HDAC7, HDDC2, HDLBP, HECW2, HERC1, HERC4, HHAT, HINFP, HMGA1, HMGB1, HMGN1, HMOX2, HNF4G, HNRNPA1L2, HNRNPA2B1, HP1BP3, HPS4, HPS5, HRAS, HS6ST2, HSD17B6, HSDL2, HSF2BP, HSF4, HYCC1, HYCC2, HYKK, HYLS1, IARS1, IDE, IDH3G, IDNK, IFI27, IFI44, IFT20, IFT43, IFT80, IFT88, IGHMBP2, IGSF3, IKBIP, IKZF2, IL15RA, IL17D, IL17RB, IL17RE, IL18, IL1RAP, IL4R, IL6R, IMMP1L, IMPDH1, INCENP, INPP4B, INPP5B, INPP5K, INSR, INTS12, INTS4, INVS, IP6K2, IPO11, IQCE, IQCH, IQSEC1, IQUB, IRAK2, IRF5, IRF9, ISOC2, ISYNA1, ITGB3BP, ITSN1, IZUMO4, JAG2, JAKMIP1, JARID2, JUP, KANSL3, KANTR, KAT5, KATNA1, KATNIP, KBTBD3, KDM1A, KDM1B, KDM4B, KDM4C, KDM5B, KDM6A, KIAA0319, KIAA0586, KIAA1191, KIF13A, KIF26A, KIF3A, KLF7, KLHL17, KLHL24, KMT2C, KMT5C, KNTC1, KPNA5, KRABD3, KRABD4, KRABD5, KREMEN1, KRIT1, KRT15, KRT86, KSR1, KTN1, KYAT1, L3HYPDH, L3MBTL3, LAMA5, LAMB1, LAMC2, LARP1B, LARP4, LARP7, LCA5L, LCN12, LDLRAD4, LEKR1, LETMD1, LGMN, LGR4, LIMCH1, LIMK2, LINS1, LIPT1, LLGL2, LMBR1, LMLN, LMO7, LOXL2, LPAR2, LPCAT1, LPIN1, LPP, LPXN, LRIG2, LRP5, LRP8, LRRC15, LRRC17, LRRC23, LRRC27, LRRC37A3, LRRC37B, LRRC69, LRRC75A, LRRC75B, LRRFIP1, LRRFIP2, LRRK1, LRRN2, LSM14B, LSR, LTBP4, LUC7L3, LUZP1, LYPD6B, LYRM1, LYRM4, LYRM9, MACC1, MACF1, MAGI1, MALRD1, MANBA, MANBAL, MAP2, MAP2K3, MAP3K5, MAP3K6, MAP3K7, MAP3K8, MAP4K1, MAP4K2, MAP4K4, MAP7, MAP7D1, MAPK10, MAPK9, MAPKAPK5, MAPT, MARCHF2, MARCHF7, MARK2, MARK3, MATCAP1, MATCAP2, MATR3, MAX, MAZ, MBNL1, MBOAT2, MBTD1, MBTPS1, MCF2L2, MCM9, MCMDC2, MCOLN3, MCRIP2, MCTP1, MDC1, MDM4, MECOM, MECP2, MECR, MED15, MEF2A, MEGF6, MEIS1, MEIS2, MEMO1, METTL15, METTL21A, METTL25, METTL26, METTL27, METTL8, MFAP3L, MFF, MFSD8, MGAT1, MGAT5, MGAT5B, MGST1, MICAL1, MICAL2, MICALL2, MIER1, MIF4GD, MIOS, MIPOL1, MIS18BP1, MISO1, MKRN1, MKS1, MLH1, MLLT10, MMEL1, MMP24OS, MND1, MOB1B, MOCS1, MOK, MORN1, MPHOSPH9, MPPE1, MPST, MPV17, MROH8, MRPL19, MRPL33, MRPL43, MRPL48, MRPL55, MRPS15, MRPS25, MRRF, MRTFA, MTHFSD, MTIF2, MTMR14, MTMR3, MTRF1, MTUS1, MUC20, MUTYH, MVD, MX1, MYH10, MYL6, MYO10, MYO18A, MYO1B, MYO6, MYSM1, MYT1, N4BP2L2, NAALADL2, NABP1, NACA, NADK, NAE1, NAF1, NAGPA, NARF, NAT1, NCALD, NCAPG2, NCK1, NCK2, NCOR2, NDC1, NDEL1, NDRG4, NDUFAF5, NDUFAF6, NDUFC1, NDUFS4, NDUFS8, NDUFV1, NEBL, NEDD1, NEDD4L, NEK1, NEK10, NEK11, NEK3, NEK4, NEK5, NEK6, NEO1, NF2, NFASC, NFIB, NFIC, NFRKB, NGLY1, NHSL1, NIPA2, NISCH, NIT2, NKAPD1, NKTR, NMD3, NME4, NME6, NMNAT3, NMRK1, NOD1, NOL3, NOL9, NPC1, NPHP3, NPIPB4, NPNT, NPRL3, NQO2, NR1H3, NR2C2, NR4A1, NRCAM, NRDC, NRK, NSF, NSRP1, NSUN2, NSUN6, NT5C2, NTAN1, NUBP2, NUBPL, NUDT1, NUDT13, NUDT22, NUDT7, NUMB, NUP214, NUP50, NUP54, NUP62, NXPE3, OAT, OBSCN, OBSL1, ODF2L, OFD1, OPA1, OPRL1, ORAI3, ORMDL1, OS9, OSBP2, OSBPL1A, OSBPL6, OSBPL9, OTUB1, OTUD3, OTUD7A, OTULIN, P2RY6, P4HA1, PABIR2, PACRGL, PACSIN2, PAFAH2, PALLD, PALM, PALM3, PALS1, PAQR3, PAQR6, PARL, PARN, PARP12, PARP16, PASK, PATE2, PATL1, PAWR, PAX9, PBRM1, PCBD2, PCBP2, PCBP3, PCBP4, PCDH19, PCGF3, PCK2, PCM1, PCNX1, PCSK4, PCSK7, PDCD10, PDE8A, PDP2, PDPK1, PDPR, PDS5A, PEAK1, PEDS1, PELI3, PER3, PEX10, PEX5, PFDN4, PFKFB2, PFKM, PFN4, PGAP1, PGAP2, PGAP3, PGBD2, PGM3, PHACTR4, PHC1, PHEX, PHF11, PHKA2, PHYKPL, PI4KB, PIAS1, PICALM, PID1, PIGB, PIGC, PIGK, PIGN, PIGO, PIGQ, PIK3C2G, PIK3CB, PIP5K1C, PITPNA, PKIG, PKM, PLA2G12A, PLA2R1, PLCB1, PLCB4, PLD3, PLEC, PLEKHA1, PLEKHB2, PLEKHM1, PLPP1, PLS1, PLSCR1, PLSCR3, PLXNB2, PNPLA2, PNPLA8, PNPO, POC5, POLG, POLL, POLR2J2, POMT1, PORCN, POU2F1, PPARA, PPARGC1B, PPCDC, PPFIA1, PPIE, PPIL2, PPIL3, PPIP5K1, PPIP5K2, PPL, PPM1A, PPM1K, PPP1R12A, PPP1R12B, PPP1R18, PPP1R36, PPP2R3C, PPP2R5C, PPP3CB, PPP6R2, PPP6R3, PPT2, PRC1, PRDM5, PRDM6, PRELID3A, PREPL, PRIMPOL, PRKAR1A, PRKCD, PRKCE, PRKRIP1, PRKX, PRLR, PRMT1, PRMT7, PROS1, PROSER1, PRPF39, PRPSAP2, PRR14, PRR4, PRR5L, PRUNE1, PSG5, PSME3IP1, PSPH, PSTK, PTER, PTK2, PTK6, PTPA, PTPN12, PTPRA, PTPRE, PTPRF, PTPRK, PUM2, PUS1, PUSL1, PWWP2A, PWWP3A, PXDN, PXDNL, PXMP2, PXN, PXYLP1, PYROXD2, QRICH1, QTMAN, R3HDM1, RAB11FIP1, RAB11FIP3, RAB27A, RAB28, RAB29, RAB40C, RAB4A, RAB5B, RAB8B, RABEPK, RABGAP1, RACGAP1, RAD1, RAD51, RAD51C, RAD51D, RAD54B, RAI14, RALGPS1, RALY, RAN, RANBP17, RANBP3, RANGAP1, RAP1A, RAP2C, RAPGEF1, RAPGEF2, RAPH1, RARG, RARS2, RASA3, RASGRP3, RASSF7, RASSF8, RBBP8NL, RBCK1, RBFOX2, RBIS, RBM23, RBM38, RBM4, RBM47, RBPJ, RCE1, RCOR3, RECQL, RELB, RELL2, REPIN1, REPS1, RERE, REXO5, RFX2, RGL1, RGL3, RGS12, RGS19, RGS6, RHBDD1, RHOH, RIC8B, RIF1, RIMS2, RIN3, RIPK2, RIPOR1, RLIG1, RMDN2, RMND5B, RMP64, RNASET2, RNF111, RNF121, RNF13, RNF146, RNF214, RNF34, RNFT1, RNH1, RNPS1, RO60, RPAIN, RPGRIP1L, RPN1, RPP14, RPRD2, RPS2, RPS24, RPS6KA3, RPS6KL1, RRBP1, RREB1, RSF1, RSPH1, RSPH10B2, RSRC2, RSRP1, RTF2, RTN2, RTN3, RTN4, RTTN, RWDD3, RYK, S100A13, S100A4, SAC3D1, SAMD10, SAMD4B, SANBR, SCAI, SCAMP5, SCAPER, SCARF2, SCLT1, SCLY, SCMH1, SCUBE2, SDR42E1, SEC11A, SEC13, SEC16A, SEC22C, SEC24B, SEC24D, SEC31B, SECISBP2L, SEMA3F, SEMA4F, SEMA6D, SENP1, SENP6, SEPSECS, SEPTIN10, SEPTIN2, SEPTIN7, SERGEF, SERINC4, SERPINB1, SETD5, SEZ6L2, SFI1, SFMBT1, SGK3, SGSM1, SGSM3, SH2D3A, SH3BP1, SH3BP2, SH3GL3, SHF, SHOX2, SIMC1, SIN3B, SIPA1L1, SIRAL1, SIX5, SKA1, SLAIN1, SLAIN2, SLC10A7, SLC11A2, SLC16A4, SLC16A9, SLC1A3, SLC22A23, SLC24A1, SLC25A12, SLC25A16, SLC25A17, SLC25A19, SLC25A23, SLC25A26, SLC25A29, SLC25A40, SLC25A45, SLC29A1, SLC29A2, SLC2A11, SLC2A13, SLC2A6, SLC2A8, SLC30A6, SLC35A3, SLC35B3, SLC35D2, SLC35D4, SLC35E2B, SLC37A3, SLC37A4, SLC38A6, SLC39A13, SLC39A4, SLC3A2, SLC41A2, SLC4A10, SLC66A2, SLC68A1, SLC8A1, SLC8B1, SLC9A8, SLC9B1, SLC9D1, SLCO4A1, SLK, SLMAP, SLX4IP, SMARCA4, SMARCC2, SMG1, SMG7, SMIM7, SMUG1, SNAP47, SNAPC5, SNED1, SNTB2, SNUPN, SNX17, SNX25, SNX5, SORBS1, SORBS3, SPAG1, SPAG17, SPART, SPATA18, SPATA20, SPATA6L, SPATS2, SPATS2L, SPDL1, SPG21, SPIDR, SPIN1, SPIRE2, SPMAP2, SPOCD1, SPOP, SQSTM1, SREBF2, SRGAP3, SRP19, SRPK1, SRPK2, SRRT, SRSF11, SRSF6, SSBP3, SSBP4, ST6GALNAC2, ST7L, STAG1, STARD5, STARD8, STAT6, STAU1, STEAP3, STIL, STK32C, STOML1, STON1, STON1-GTF2A1L, STPG1, STPG2, STX16, SUCLA2, SULF1, SUMF1, SUMF2, SUOX, SUPT20H, SURF4, SUSD1, SUSD4, SYK, SYNE1, SYNE4, SYNGR3, SYNJ2BP, SYT12, SYT7, SYTL1, SZRD1, TAF1B, TAF6, TAFA2, TAFAZZIN, TANC1, TANGO2, TAPT1, TASOR2, TASP1, TBC1D1, TBC1D10A, TBC1D12, TBC1D14, TBC1D19, TBC1D31, TBC1D32, TBC1D5, TBC1D8, TBCD, TBL1XR1, TBPL1, TCAF1, TCEAL8, TCEANC, TCF20, TCF25, TCF7L2, TCFL5, TCIRG1, TCP11L2, TCTN1, TDP1, TEAD2, TEAD3, TECTA, TEDC2, TEKT3, TENT2, TESMIN, TET2, TEX14, TEX264, TFPI, THAP6, THAP9, THYN1, TIA1, TJP1, TKFC, TLE4, TLN1, TM2D1, TM2D3, TMCO4, TMEM106B, TMEM117, TMEM129, TMEM135, TMEM144, TMEM14B, TMEM14C, TMEM150A, TMEM156, TMEM163, TMEM175, TMEM18, TMEM218, TMEM229B, TMEM230, TMEM232, TMEM254, TMEM263, TMEM267, TMEM40, TMEM44, TMEM50B, TMEM53, TMEM67, TMEM8B, TMTC4, TNK2, TNRC18, TNRC6A, TNRC6B, TOM1L1, TOMM20L, TOP3B, TOP6BL, TOR2A, TOX2, TP53I11, TPK1, TPM1, TPRA1, TPRG1, TPTE2, TRA2A, TRAF3, TRAPPC12, TRAPPC6A, TRERF1, TRIB3, TRIM16, TRIM27, TRIM3, TRIM59, TRIM68, TRIQK, TRMT13, TRNAU1AP, TRNT1, TRPC1, TRPC6, TRPM4, TRPS1, TRPT1, TSC22D2, TSFM, TSLIG1, TSNARE1, TSNAXIP1, TSPAN14, TSPAN5, TSSC4, TSTD1, TTBK2, TTC23, TTC38, TTC6, TTC8, TTLL3, TTLL4, TUG1, TUT4, TVP23C-CDRT4, TXNRD2, TZMP1, UBE2B, UBE2C, UBE2D3, UBE2D4, UBE2E3, UBE2I, UBE2J2, UBE2V1, UBE3A, UBE3C, UBE3D, UBOX5, UBP1, UBQLN1, UBXN11, UBXN2A, UBXN8, UCHL5, UEVLD, UGP2, ULK3, ULK4, UMAD1, UPK3B, UPP1, URGCP, USF2, USP10, USP13, USP15, USP21, USP25, USP33, USP34, USP4, USP45, USP53, USP54, USP8, UTP18, VAPB, VASH2, VCPKMT, VDR, VEGFA, VKORC1, VKORC1L1, VMP1, VOPP1, VPS13B, VPS26C, VPS29, VPS39, VPS72, VSIG10, VTI1A, WAC, WARS1, WASF1, WASHC5, WBP1, WDFY3, WDPCP, WDR25, WDR31, WDR35, WDR89, WDSUB1, WIPI2, WNK1, WWP1, WWP2, XIAP, XNDC1N, XPNPEP1, XPNPEP3, XPO6, XRRA1, XXYLT1, YAP1, YDJC, YIPF1, YIPF6, ZBED8, ZBTB1, ZBTB21, ZBTB25, ZBTB35, ZBTB49, ZBTB7B, ZCCHC10, ZCCHC7, ZCWPW1, ZDHHC11, ZDHHC16, ZDHHC17, ZDHHC21, ZDHHC4, ZFAND3, ZFAND6, ZFX, ZGRF1, ZHX3, ZKSCAN8, ZMAT4, ZMIZ2, ZMYM1, ZMYND8, ZNF10, ZNF133, ZNF134, ZNF138, ZNF142, ZNF18, ZNF189, ZNF195, ZNF202, ZNF211, ZNF227, ZNF23, ZNF236, ZNF239, ZNF250, ZNF257, ZNF263, ZNF268, ZNF28, ZNF283, ZNF3, ZNF329, ZNF345, ZNF37A, ZNF384, ZNF395, ZNF418, ZNF419, ZNF426, ZNF43, ZNF433, ZNF438, ZNF44, ZNF484, ZNF493, ZNF496, ZNF506, ZNF512, ZNF518A, ZNF528, ZNF541, ZNF561, ZNF562, ZNF571, ZNF573, ZNF575, ZNF584, ZNF585A, ZNF587, ZNF592, ZNF605, ZNF618, ZNF619, ZNF620, ZNF638, ZNF639, ZNF652, ZNF664, ZNF706, ZNF707, ZNF708, ZNF711, ZNF721, ZNF74, ZNF765, ZNF773, ZNF775, ZNF776, ZNF786, ZNF789, ZNF821, ZNF841, ZNF860, ZNF92, ZNG1A, ZNG1B, ZNG1E, ZNHIT1, ZSWIM7, ZYG11A

Column: 13059_2017_1321_MOESM3_ESM.xlsx-Skipped_Exon-Unnamed_1
Caption: (Additional file 1: Table S1a, b). Data from these two datasets were compared and 10,**3**  Alternative splicing events in Nt-ERβ cells. (XLSX 706 kb)
Genes (1812): AAMDC, ABCA10, ABCA2, ABCA7, ABCB4, ABCB8, ABCC11, ABCD4, ABHD18, ABHD3, ABHD6, ACAD10, ACAD8, ACADM, ACHE, ACIN1, ACLY, ACO1, ACOT11, ACOT9, ACOX1, ACOXL, ACSL3, ACTR3B, ACVR1B, ADAM10, ADAM15, ADAM22, ADAM32, ADAMTS17, ADAMTS19, ADAP2, ADARB1, ADCY6, ADD3, ADGRF3, ADGRG1, ADGRG6, ADGRL3, ADGRV1, ADHFE1, ADIRF, AFF3, AFMID, AFTPH, AGAP3, AGAP4, AGBL5, AGR2, AHI1, AK2, AKAP13, AKIP1, AKR1E2, AKT1, ALAS1, ALDH5A1, ALG13, ALG2, ALKBH3, ALKBH6, ALOX15, AMOTL1, AMOTL2, AMPD2, AMPD3, AMPH, AMZ1, ANAPC11, ANK1, ANK2, ANKAR, ANKMY1, ANKRD11, ANKRD12, ANKRD13D, ANKRD16, ANKRD18A, ANKRD31, ANKRD35, ANKRD36, ANKRD36B, ANKRD9, ANO6, ANXA11, ANXA2, AOX1, AP1G1, AP3B2, AP3M2, AP3S1, AP3S2, APBA1, APBB2, APBB3, APEH, APLP1, APTX, AQP11, ARAP2, ARFGAP1, ARFIP2, ARHGAP11B, ARHGAP17, ARHGAP26, ARHGAP44, ARHGEF10L, ARL1, ARL13B, ARL4A, ARMC10, ARMC8, ARMH1, ARNT, ARPC1B, ARPC2, ARRB2, ARSH, ARVCF, ASAP1, ASB1, ASIC1, ASL, ASXL1, ATAD3B, ATAT1, ATF3, ATF7IP2, ATG10, ATG13, ATG16L2, ATG5, ATG7, ATG9A, ATL2, ATL3, ATP11A, ATP11B, ATP13A3, ATP2C1, ATP5MK, ATP6V1B1, ATP8A1, ATXN1, ATXN3, ATXN7L1, AUH, AURKA, AUTS2, AXIN1, B3GALNT2, B4GALT3, BABAM2, BACC1, BAG6, BANF1, BANP, BBOF1, BBS9, BCAR1, BCAS3, BCL2L11, BCL2L13, BCS1L, BDH1, BDH2, BFSP1, BICRAL, BID, BIN1, BLOC1S6, BMAL1, BMF, BMP2K, BMP7, BOC, BOD1L1, BORA, BPHL, BRAF, BRME1, BROX, BRSK2, BRWD1, BSPRY, BTBD9, BTN2A1, BTRC, C11orf65, C14orf39, C14orf93, C16orf46, C1QTNF6, C1orf105, C1orf159, C1orf21, C1orf216, C2CD5, C2orf42, C2orf76, C4orf36, C5, C5orf24, C5orf34, C6orf52, C9orf85, CA13, CA5B, CACNA1C, CACNA1D, CACNA1H, CACNA2D4, CACNB2, CACNB3, CADM1, CAMKK2, CANT1, CAP2, CAPN7, CAPN9, CAPRIN2, CAPS2, CARD8, CARF, CASP7, CASP8, CAST, CATSPER1, CATSPERB, CATSPERE, CBFA2T3, CBLB, CCDC12, CCDC14, CCDC148, CCDC150, CCDC157, CCDC158, CCDC159, CCDC163, CCDC171, CCDC18, CCDC180, CCDC183, CCDC186, CCDC191, CCDC3, CCDC30, CCDC32, CCDC50, CCDC57, CCDC7, CCDC81, CCDC83, CCDC88C, CCDC91, CCDC92, CCHCR1, CCNJL, CCNL1, CCNP, CCP110, CCT6B, CD151, CD47, CD99L2, CDC14B, CDC25B, CDC25C, CDC42BPB, CDC42EP1, CDC42SE2, CDCA7L, CDK10, CDK16, CDK5RAP1, CDK7, CDPF1, CDRT4, CELF1, CELF6, CENATAC, CENPE, CENPK, CENPV, CEP135, CEP164, CEP170, CEP192, CEP250, CEP290, CEP41, CEP44, CEP57L1, CEP63, CEP83, CEP95, CEP97, CERKL, CES4A, CETN3, CFAP20DC, CFAP410, CFAP43, CFAP44, CFAP69, CFAP77, CGREF1, CHCHD6, CHCHD7, CHD1L, CHD6, CHEK2, CHFR, CIB3, CIP2A, CKB, CLASP1, CLASP2, CLDN15, CLEC2D, CLHC1, CLK1, CLK2, CLN3, CNEP1R1, CNOT2, CNOT8, CNTRL, COA1, COASY, COBL, COBLL1, COG6, COL11A2, COL6A3, COMMD4, COPS3, COPZ2, COQ3, CORO7, CPNE1, CPT1C, CRADD, CRAT, CRCP, CRELD1, CREM, CRPPA, CRTC1, CRTC2, CS, CSAD, CSGALNACT1, CSNK2A1, CSPP1, CSTPP1, CTBP2, CTC1, CTDP1, CTNND1, CTSB, CUTC, CXXC5, CYB561D1, CYBC1, CYP4B1, CYRIB, CYTH1, D2HGDH, DAG1, DAGLB, DBF4, DBI, DCAF8, DCTD, DCTN1, DCUN1D2, DDHD2, DDIAS, DDR1, DDX43, DDX50, DECR1, DECR2, DELE1, DENND10, DENND1A, DENND1B, DENND2D, DENND3, DENND6B, DEPDC4, DERL1, DGLUCY, DGUOK, DHRS4L2, DHRSX, DIAPH3, DIO1, DIP2A, DIPK2A, DISP1, DMAC2, DMKN, DMPK, DMRT2, DMTF1, DMTN, DMWD, DNAH1, DNAH11, DNAH14, DNAH6, DNAH7, DNAI3, DNAJB14, DNAJB5, DNAJB6, DNAJC10, DNAJC22, DNAJC24, DNAJC4, DNAL1, DNM1, DOCK1, DOCK6, DONSON, DOP1A, DPCD, DPH3, DPH7, DPP8, DRAM1, DRC10, DRC12, DRC8, DROSHA, DSN1, DSTYK, DTX3, DUS2, DUS4L, DYRK1A, DYRK1B, DYRK2, DZANK1, E2F6, ECHDC2, ECPAS, EDEM2, EDIL3, EEF1AKMT1, EEF1D, EFCAB13, EFCAB6, EFHB, EGF, EGLN3, EHHADH, EIF2B3, EIF2B5, EIF2D, EIF3M, EIF4G1, EIF4G3, EIPR1, ELF4, ELMO2, ELMOD3, ELOC, ELOVL5, ELOVL7, ELP2, EML3, EMSY, ENC1, ENDOV, ENSA, ENTPD6, ENTR1, EPB41, EPB41L1, EPB41L2, EPB41L5, EPHA10, EPN1, EPN3, EPS15L1, EPS8L2, ERAP1, ERBIN, ERCC6L, ERI2, ESRP1, ETFA, ETFBKMT, ETV6, EVA1C, EXD3, EXO5, EXOC1, EXOC2, EXOC7, EXOG, EXOSC2, EXT2, EYA3, EZH2, FAAH2, FAAP100, FAAP20, FAF2, FAHD1, FAHD2A, FAHD2B, FAM107B, FAM110B, FAM114A1, FAM120C, FAM13A, FAM13B, FAM149A, FAM151B, FAM156A, FAM161A, FAM169A, FAM177A1, FAM184A, FAM185A, FAM193B, FAM227B, FAM234A, FAM47E, FAM76A, FANCD2OS, FANCI, FANCM, FANK1, FASTKD1, FBXL13, FBXL4, FBXL5, FBXO10, FBXO22, FBXO41, FBXO44, FBXW11, FGFR1, FGFR4, FHIP2B, FHL2, FILIP1L, FIP1L1, FKBP7, FLACC1, FLAD1, FLOT1, FLVCR1, FMNL3, FNBP1, FOXJ3, FOXM1, FOXN2, FOXP2, FOXRED1, FRAS1, FRMD5, FRYL, FSD1L, FSIP2, FTCD, FUT8, FZD3, G3BP2, GAB1, GABPB2, GALK2, GALNT11, GARNL3, GATAD2A, GCDH, GCH1, GCNT1, GEMIN7, GFM2, GFPT2, GGA1, GHR, GIGYF2, GINS1, GINS3, GIPC1, GIPR, GIT2, GK, GLB1, GLB1L, GLB1L2, GLDN, GLIPR1L2, GLS, GLT8D1, GLTPD2, GLYCTK, GMPPB, GNAS, GNB1, GNPDA1, GOLGA4, GOLGA8A, GOLIM4, GOLPH3L, GORAB, GORASP1, GPAT4, GPATCH2L, GPBP1L1, GPC2, GPCPD1, GPER1, GPR137, GPR155, GPR157, GPR19, GPRASP3, GPRC5C, GRAMD1C, GRB10, GRHL1, GRIP1, GRIPAP1, GSE1, GSN, GSTT1, GTF2H1, GTF2H2C, GTF3C2, GTPBP10, GTPBP8, GTSE1, GUCD1, GUK1, GXYLT1, GYG2, H2BC11, HACL1, HAGH, HBP1, HDAC10, HDAC2, HDAC7, HDDC2, HDLBP, HECW2, HERC1, HERC4, HHAT, HINFP, HMGA1, HMGB1, HMGN1, HMOX2, HNF4G, HNRNPA1L2, HNRNPA2B1, HP1BP3, HPS4, HPS5, HRAS, HS6ST2, HSD17B6, HSDL2, HSF2BP, HSF4, HYCC1, HYCC2, HYKK, HYLS1, IARS1, IDE, IDH3G, IDNK, IFI27, IFI44, IFT20, IFT43, IFT80, IFT88, IGHMBP2, IGSF3, IKBIP, IKBKG, IKZF2, IL15RA, IL17D, IL17RB, IL17RE, IL18, IL1RAP, IL4R, IL6R, IMMP1L, IMPDH1, INCENP, INPP4B, INPP5B, INPP5K, INSR, INTS12, INTS4, INVS, IP6K2, IPO11, IQCE, IQCH, IQSEC1, IQUB, IRAK2, IRF5, IRF9, ISOC2, ISYNA1, ITGB3BP, ITSN1, IZUMO4, JAG2, JAKMIP1, JARID2, JUP, KANSL3, KAT5, KATNA1, KATNIP, KBTBD3, KDM1A, KDM1B, KDM4B, KDM4C, KDM5B, KDM6A, KIAA0319, KIAA0586, KIAA1191, KIF13A, KIF26A, KIF3A, KLF7, KLHL17, KLHL24, KMT2C, KMT5C, KNTC1, KPNA5, KRABD3, KRABD4, KRABD5, KREMEN1, KRIT1, KRT15, KSR1, KTN1, KYAT1, L3HYPDH, L3MBTL3, LAMA5, LAMB1, LAMC2, LARP1B, LARP4, LARP7, LCA5L, LCN12, LDLRAD4, LETMD1, LGMN, LGR4, LIMCH1, LIMK2, LINS1, LIPT1, LLGL2, LMBR1, LMLN, LMO7, LOXL2, LPAR2, LPCAT1, LPIN1, LPP, LPXN, LRIG2, LRP5, LRP8, LRRC15, LRRC17, LRRC23, LRRC27, LRRC37A3, LRRC37B, LRRC69, LRRC75A, LRRC75B, LRRFIP1, LRRFIP2, LRRK1, LRRN2, LSM14B, LSR, LTBP4, LUC7L3, LUZP1, LYPD6B, LYRM1, LYRM4, LYRM9, MACC1, MACF1, MAGI1, MALRD1, MANBA, MANBAL, MAP2, MAP2K3, MAP3K5, MAP3K6, MAP3K7, MAP3K8, MAP4K1, MAP4K2, MAP4K4, MAP7, MAP7D1, MAPK10, MAPK9, MAPKAPK5, MAPT, MARK2, MARK3, MATCAP1, MATCAP2, MATR3, MAX, MAZ, MBNL1, MBOAT2, MBTD1, MBTPS1, MCF2L2, MCM9, MCMDC2, MCOLN3, MCRIP2, MCTP1, MDC1, MDM4, MECOM, MECP2, MECR, MED15, MEF2A, MEGF6, MEIS1, MEIS2, MEMO1, METTL15, METTL21A, METTL25, METTL26, METTL27, METTL8, MFAP3L, MFF, MFSD8, MGAT1, MGAT5, MGAT5B, MGST1, MICAL1, MICAL2, MICALL2, MIER1, MIF4GD, MIOS, MIPOL1, MIS18BP1, MISO1, MKRN1, MKS1, MLH1, MLLT10, MMEL1, MND1, MOB1B, MOCS1, MOK, MORN1, MPHOSPH9, MPPE1, MPST, MPV17, MROH8, MRPL19, MRPL33, MRPL43, MRPL48, MRPL55, MRPS15, MRPS25, MRRF, MRTFA, MTHFSD, MTIF2, MTMR14, MTMR3, MTRF1, MTUS1, MUC20, MUTYH, MVD, MX1, MYH10, MYL6, MYO10, MYO18A, MYO1B, MYO6, MYSM1, MYT1, N4BP2L2, NAALADL2, NABP1, NACA, NADK, NAE1, NAF1, NAGPA, NARF, NAT1, NBPF10, NBPF11, NBPF8, NCALD, NCAPG2, NCK1, NCK2, NCOR2, NDC1, NDEL1, NDRG4, NDUFAF5, NDUFAF6, NDUFC1, NDUFS4, NDUFS8, NDUFV1, NEBL, NEDD1, NEDD4L, NEK1, NEK10, NEK11, NEK3, NEK4, NEK5, NEK6, NEO1, NF2, NFASC, NFIB, NFIC, NFRKB, NGLY1, NHSL1, NIPA2, NISCH, NIT2, NKAPD1, NKTR, NMD3, NME4, NME6, NMNAT3, NMRK1, NOD1, NOL3, NOL9, NPC1, NPHP3, NPNT, NPRL3, NQO2, NR1H3, NR2C2, NR4A1, NRCAM, NRDC, NRK, NSF, NSRP1, NSUN2, NSUN6, NT5C2, NTAN1, NUBP2, NUBPL, NUDT1, NUDT13, NUDT22, NUDT7, NUMB, NUP214, NUP50, NUP54, NUP62, NXPE3, OAT, OBSCN, OBSL1, ODF2L, OFD1, OPA1, OPRL1, ORAI3, ORMDL1, OS9, OSBP2, OSBPL1A, OSBPL6, OSBPL9, OTUB1, OTUD3, OTUD7A, OTULIN, P2RY6, P4HA1, PABIR2, PACRGL, PACSIN2, PAFAH2, PALLD, PALM, PALM3, PALS1, PAQR3, PAQR6, PARL, PARN, PARP12, PARP16, PASK, PATE2, PATL1, PAWR, PAX9, PBRM1, PCBD2, PCBP2, PCBP3, PCBP4, PCDH19, PCGF3, PCK2, PCM1, PCNX1, PCSK4, PCSK7, PDCD10, PDE8A, PDP2, PDPK1, PDPR, PDS5A, PEDS1, PELI3, PER3, PEX10, PEX5, PFDN4, PFKFB2, PFKM, PFN4, PGAP1, PGAP2, PGAP3, PGBD2, PGM3, PHACTR4, PHC1, PHEX, PHF11, PHKA2, PHYKPL, PI4KB, PIAS1, PICALM, PID1, PIGB, PIGC, PIGK, PIGN, PIGO, PIGQ, PIK3C2G, PIK3CB, PIP5K1C, PITPNA, PKIG, PKM, PLA2G12A, PLA2R1, PLCB1, PLCB4, PLD3, PLEC, PLEKHA1, PLEKHB2, PLEKHM1, PLPP1, PLS1, PLSCR1, PLSCR3, PLXNB2, PMS2, PNPLA2, PNPLA8, PNPO, POC5, POLG, POLL, POLR2J2, POLR2J3, POMT1, PORCN, POU2F1, PPARA, PPARGC1B, PPCDC, PPFIA1, PPIE, PPIL2, PPIL3, PPIP5K1, PPIP5K2, PPL, PPM1A, PPM1K, PPP1R12A, PPP1R12B, PPP1R18, PPP1R36, PPP2R3C, PPP2R5C, PPP3CB, PPP6R2, PPP6R3, PPT2, PRC1, PRDM5, PRDM6, PRELID3A, PREPL, PRIMPOL, PRKAR1A, PRKCD, PRKCE, PRKRIP1, PRKX, PRLR, PRMT1, PRMT7, PROS1, PROSER1, PRPF39, PRPSAP2, PRR14, PRR4, PRR5L, PRUNE1, PSG5, PSME3IP1, PSPH, PSTK, PTER, PTK2, PTK6, PTPA, PTPN12, PTPRA, PTPRE, PTPRF, PTPRK, PUM2, PUS1, PUSL1, PWWP2A, PXDN, PXDNL, PXMP2, PXN, PXYLP1, PYROXD2, QRICH1, QTMAN, R3HDM1, RAB11FIP1, RAB11FIP3, RAB27A, RAB28, RAB29, RAB40C, RAB4A, RAB5B, RAB8B, RABEPK, RABGAP1, RACGAP1, RAD1, RAD51, RAD51C, RAD51D, RAD54B, RAI14, RALGPS1, RALY, RAN, RANBP17, RANBP3, RANGAP1, RAP1A, RAP2C, RAPGEF1, RAPGEF2, RAPH1, RARG, RARS2, RASA3, RASGRP3, RASSF7, RASSF8, RBBP8NL, RBCK1, RBFOX2, RBIS, RBM23, RBM38, RBM4, RBM47, RBPJ, RCE1, RCOR3, RECQL, RELB, RELL2, REPIN1, REPS1, RERE, RFX2, RGL1, RGL3, RGS12, RGS19, RGS6, RHBDD1, RHOH, RIC8B, RIF1, RIMS2, RIN3, RIPK2, RIPOR1, RLIG1, RMDN2, RMND5B, RMP64, RNASET2, RNF111, RNF121, RNF13, RNF146, RNF214, RNF34, RNFT1, RNH1, RNPS1, RO60, RPAIN, RPGRIP1L, RPN1, RPP14, RPRD2, RPS2, RPS24, RPS6KA3, RPS6KL1, RRBP1, RREB1, RSF1, RSPH1, RSPH10B2, RSRC2, RSRP1, RTF2, RTN2, RTN3, RTN4, RTTN, RWDD3, RYK, S100A13, S100A4, SAC3D1, SAMD10, SAMD4B, SANBR, SCAI, SCAMP5, SCAPER, SCARF2, SCLT1, SCLY, SCMH1, SCUBE2, SDR42E1, SEC11A, SEC13, SEC16A, SEC22C, SEC24B, SEC24D, SEC31B, SECISBP2L, SEMA3F, SEMA4F, SEMA6D, SENP1, SENP6, SEPSECS, SERGEF, SERINC4, SERPINB1, SETD5, SEZ6L2, SFI1, SFMBT1, SGK3, SGSM1, SGSM3, SH2D3A, SH3BP1, SH3BP2, SH3GL3, SHF, SHOX2, SIMC1, SIN3B, SIPA1L1, SIRAL1, SIX5, SKA1, SLAIN1, SLAIN2, SLC10A7, SLC11A2, SLC16A4, SLC16A9, SLC1A3, SLC22A23, SLC24A1, SLC25A12, SLC25A16, SLC25A17, SLC25A19, SLC25A23, SLC25A26, SLC25A29, SLC25A40, SLC25A45, SLC29A1, SLC29A2, SLC2A11, SLC2A13, SLC2A6, SLC2A8, SLC30A6, SLC35A3, SLC35B3, SLC35D2, SLC35D4, SLC35E2B, SLC37A3, SLC37A4, SLC38A6, SLC39A13, SLC39A4, SLC3A2, SLC41A2, SLC4A10, SLC66A2, SLC68A1, SLC6A14, SLC8A1, SLC8B1, SLC9A8, SLC9B1, SLC9D1, SLCO4A1, SLK, SLMAP, SLX4IP, SMARCA4, SMARCC2, SMG1, SMG7, SMIM7, SMUG1, SNAP47, SNAPC5, SNED1, SNTB2, SNUPN, SNX17, SNX25, SNX5, SOCS7, SORBS1, SORBS3, SPAG1, SPAG17, SPART, SPATA18, SPATA20, SPATA6L, SPATS2, SPATS2L, SPDL1, SPG21, SPIDR, SPIN1, SPIRE2, SPMAP2, SPOCD1, SPOP, SQSTM1, SREBF2, SRGAP3, SRP19, SRPK1, SRPK2, SRRT, SRSF11, SRSF6, SSBP3, SSBP4, ST6GALNAC2, ST7L, STAG1, STARD5, STARD8, STAT6, STAU1, STEAP3, STIL, STK32C, STOML1, STON1, STON1-GTF2A1L, STPG1, STPG2, STRADA, STX16, SUCLA2, SULF1, SUMF1, SUMF2, SUOX, SUPT20H, SURF4, SUSD1, SUSD4, SYK, SYNE1, SYNE4, SYNGR3, SYNJ2BP, SYT12, SYT7, SYTL1, SZRD1, TAF1B, TAF6, TAFA2, TANC1, TANGO2, TAPT1, TASOR2, TASP1, TBC1D1, TBC1D10A, TBC1D12, TBC1D14, TBC1D19, TBC1D31, TBC1D32, TBC1D5, TBC1D8, TBCD, TBL1XR1, TBPL1, TCAF1, TCEAL8, TCEANC, TCF20, TCF25, TCF7L2, TCFL5, TCIRG1, TCP11L2, TCTN1, TDP1, TEAD2, TEAD3, TECTA, TEDC2, TEKT3, TENT2, TESMIN, TET2, TEX14, TEX264, TFPI, THAP6, THAP9, THYN1, TIA1, TJP1, TKFC, TLE4, TLN1, TM2D1, TM2D3, TMCO4, TMEM106B, TMEM117, TMEM129, TMEM135, TMEM144, TMEM14B, TMEM14C, TMEM150A, TMEM156, TMEM163, TMEM175, TMEM18, TMEM218, TMEM229B, TMEM230, TMEM232, TMEM254, TMEM263, TMEM267, TMEM40, TMEM44, TMEM50B, TMEM53, TMEM67, TMEM8B, TMTC4, TNK2, TNRC18, TNRC6A, TNRC6B, TOM1L1, TOMM20L, TOP3B, TOP6BL, TOR2A, TOX2, TP53I11, TPK1, TPM1, TPRA1, TPRG1, TPTE, TPTE2, TRA2A, TRAF3, TRAPPC12, TRAPPC6A, TRERF1, TRIB3, TRIM16, TRIM27, TRIM3, TRIM59, TRIM68, TRIQK, TRMT13, TRNAU1AP, TRNT1, TRPC1, TRPC6, TRPM4, TRPS1, TRPT1, TSC22D2, TSFM, TSLIG1, TSNARE1, TSNAXIP1, TSPAN14, TSPAN5, TSSC4, TSTD1, TTBK2, TTC23, TTC38, TTC6, TTC8, TTLL3, TTLL4, TUG1, TUT4, TVP23C-CDRT4, TXNRD2, TZMP1, UBE2B, UBE2C, UBE2D3, UBE2D4, UBE2E3, UBE2I, UBE2J2, UBE2V1, UBE3A, UBE3C, UBE3D, UBOX5, UBP1, UBQLN1, UBXN11, UBXN2A, UBXN8, UCHL5, UEVLD, UGP2, ULK3, ULK4, UPK3B, UPP1, URGCP, USF2, USP10, USP13, USP15, USP21, USP25, USP33, USP34, USP4, USP45, USP53, USP54, USP8, UTP18, VAPB, VASH2, VCPKMT, VDR, VEGFA, VKORC1, VKORC1L1, VMP1, VOPP1, VPS13B, VPS26C, VPS29, VPS39, VPS72, VSIG10, VTI1A, WAC, WARS1, WASF1, WASHC5, WBP1, WDFY3, WDPCP, WDR25, WDR31, WDR35, WDR89, WDSUB1, WIPI2, WNK1, WWP1, WWP2, XIAP, XPNPEP1, XPNPEP3, XPO6, XRRA1, XXYLT1, YAP1, YDJC, YIPF1, YIPF6, ZBED8, ZBTB1, ZBTB21, ZBTB25, ZBTB35, ZBTB49, ZBTB7B, ZCCHC10, ZCCHC7, ZCWPW1, ZDHHC11, ZDHHC16, ZDHHC17, ZDHHC21, ZDHHC4, ZFAND3, ZFAND6, ZFX, ZGRF1, ZHX3, ZKSCAN8, ZMAT4, ZMIZ2, ZMYM1, ZMYND8, ZNF10, ZNF133, ZNF134, ZNF138, ZNF142, ZNF18, ZNF189, ZNF195, ZNF202, ZNF211, ZNF227, ZNF23, ZNF236, ZNF239, ZNF250, ZNF257, ZNF263, ZNF268, ZNF28, ZNF283, ZNF3, ZNF329, ZNF345, ZNF37A, ZNF384, ZNF395, ZNF418, ZNF419, ZNF426, ZNF43, ZNF433, ZNF438, ZNF44, ZNF484, ZNF493, ZNF496, ZNF506, ZNF512, ZNF518A, ZNF528, ZNF541, ZNF561, ZNF562, ZNF571, ZNF573, ZNF575, ZNF584, ZNF585A, ZNF587, ZNF592, ZNF605, ZNF618, ZNF619, ZNF620, ZNF638, ZNF639, ZNF652, ZNF664, ZNF706, ZNF707, ZNF708, ZNF711, ZNF721, ZNF74, ZNF765, ZNF773, ZNF775, ZNF776, ZNF786, ZNF789, ZNF821, ZNF841, ZNF860, ZNF92, ZNG1A, ZNG1B, ZNG1E, ZNHIT1, ZSWIM7, ZYG11A
